Paper: PMC10319845 (part 3 of 8)
Gene lists read by software from the paper's tables and supplementary files (Rummagene). Names were converted to human gene symbols, whatever the organism studied; row order is not kept.

Column: mmc2.xlsx-GeneLists_149_PROMOTER-2919
Genes (2153): CAPZA1 WDR4 PSMA4 OVOL3 ZNF641 SETDB1 CHI3L1 COXFA4L2 DHX30 TOB2 MED18 PCDH1 TPSAB1 S100A16 TINAGL1 MYL5 MAP3K8 CAMTA1 SRF FARSA SIPA1L1 RABEPK POGLUT1 RIMS3 RUVBL2 SMIM29 NOTCH2NLA EHF PLPP4 FTH1 IPO9 FAM20C TTC27 IFNAR1 ATP5IF1 ARID2 TTC3 FAM234A RIPK2 IER5L SREBF1 ZFP36 ST3GAL4 H3C10 AP4B1 CNOT12 ZDHHC18 KLHL5 EPN2 ELMO2 FOXA1 PRDM8 CDK4 ZHX2 COQ8B ZNF595 ANP32A NOP53 SESTD1 ZNF24 PFN1 PTX3 CSH1 SIN3A ADGRA3 PFAS ZNF546 P4HA1 SSBP3 MRPL14 IL17REL RHBDF2 NFKBIZ CCDC159 CD55 TNF TJP3 IRF2BPL PCDHGB2 SLFN12 TYMP TCF7L2 PPARGC1A PTPN6 ELFN2 DPEP2 DDTL SRSF2 FOXF1 TRIP4 ZNF184 SIRPB1 PLS3 HMGB2 LRP2 ADAM8 RBX1 TAF1D EFEMP2 ITGB1BP1 NOVA2 ACSBG2 SCAMP3 ELL2 PRKCE CNOT4 OAS3 MARCHF9 PHAX YAF2 PPAT NNMT BMP2 WDR70 SLC49A4 IRAK3 TIFA CFAP91 ILK HMGA2 SIX4 ORAI1 ZFP42 TAPBPL TNFRSF10B NOL4 H2BC21 POLR1C TRAF4 MUC17 DNAAF2 PAICS MRTFA SH2D4B ABAT DHRS1 MAMLD1 ATP2C2 ISY1-RAB43 FCF1 NFKBIL1 TLE4 CXCL8 MAP3K2 AMHR2 YTHDF3 MPP2 RPS28 ZNF106 DUS4L BMI1 ALG6 SMG1 RRAD ZNF3 TAF10 SH2D3A RPS27A ZNF688 THOC1 JAGN1 TMEFF1 ACAD11 ADIRF ACKR1 BTG2 TCEA2 CSTF1 TENT5B DNAH1 MRPS7 DARS1 GSTP1 RAB24 RNF217 SACK1B RCHY1 MAN2C1 IKZF3 SETD5 TROAP PDCD1LG2 MAP3K11 LDB1 LRCH1 KIFC3 PAX8 TMEM248 ZBTB11 PHLDB1 FABP9 LTB MAML2 CRY2 RAB5IF GGT6 RAB39A FITM1 PEMT FGR WDR45B TCEANC2 ST7L MRPS33 KCNAB2 DHFR INA PRPF6 MRPS9 LHFPL6 EGR1 APOBEC3A CXCL14 TSGA10 NUP62 PAPSS2 TMEM59 BNIP3 VDAC3 NFKBIA RAB13 TRNAU1AP HLA-B RPL36AL OR12D1 HSPE1 CDH13 GPR37L1 LMNB2 SUCLG1 FLVCR2 IL6 PMAIP1 RAB22A NHLRC2 MYPOP RSRP1 ZNF8 LOC101059915 ZNF587 APOBEC3B RRM2 RNF207 MED13 DRAM2 WHR1 CFAP53 BBC3 CREB1 G3BP1 ETHE1 SUV39H2 TRIP13 NFKBID THBS3 BIRC2 PLEKHG3 PTPN12 UBN2 TSLIG1 CABIN1 FBXO15 BCL2L2 TBC1D22B ZFAND3 MSANTD3 ZNF658 SHC3 INPP5E MAP2K3 SREBF2 TDO2 CCDC152 LRMDA PAGR1 TBC1D12 STXBP5 PTMA TFG AP4M1 CDK6 TNFSF18 TRARG1 RNF24 SHC1 GALNT18 SLC43A2 RELB CYBRD1 CEP192 MSC TSPAN16 SACK1F CHMP4B GPBP1L1 PDE7A SLC5A11 MAPDA FARS2 TRAPPC10 TBK1 NMB BCAT1 FOXP4 DIABLO LRRIQ1 RAB42 FJX1 GTF3C4 PLEKHG2 CACHD1 PHLPP2 LDLR LIPT1 SPATC1 APOL3 PNRC2 PSTK UQCRC2 SPEN SLC9A5 SLC26A11 PITPNB DCP1A GREP1 EDEM3 FOXG1 SMPD1 R3HDM2 SLC25A12 ANGPTL4 CAGE1 PPP6R3 NAA80 C1RL LTBP4 NTNG1 DUT SEMA7A VPS51 ZKSCAN8 SCO2 FOSB DMWD POU3F3 HSPA2 SAT1 HSPE1-MOB4 NOCT PAXX H1-5 COL12A1 TBCB TMEM98 FKBP2 KCNV1 H3-3B NR4A1 HIP1 CD80 FAM180A TMEM35B FLII CKM MBOAT2 EDC4 TYK2 EZR PXK TPT1 CDKN1A CLEC2B PIK3IP1 SLC43A3 METTL23 CCDC24 COA5 AP1B1 RUFY4 MRPS24 TRPV3 RCN1 ATAD2B PSME3IP1 TRMT6 LAMB3 TSPAN31 TRPM1 RPL23A UBA1 CCL20 SLC26A8 AGXT2 GRB7 MRPL34 LRRC9 NPNT CHST15 PIGA AGBL2 TLR2 ATP2A2 SLC31A1 VGF FANCI CNOT1 BBLN RAB34 MVB12A HIKESHI AMPD3 ANLN SLC8B1 NOVA1 IFNGR2 MBOAT7 GPX1 SIX5 YIPF3 CFAP298-TCP10L ZNF41 DGAT2 TMC1 EDNRB MRPL30 KCNA2 PPP6R2 EREG GCH1 FNDC3B WDR83 ZNF333 ADGRB1 BAD TSC22D1 ZNF182 RAMP2 NGRN WAC DDHD1 RHOG PAWR LRP4 C1QTNF1 NFE2L3 STRADA HNRNPA1 SCLT1 CD276 IKBKB SPATA31G1 INO80D TNC SLC46A3 YEATS4 CFB RBM27 TICAM1 AMMECR1 CCIN UXS1 SF3B1 TTC22 ERAP1 DHPS SCRT1 SLC11A2 RRAS SH3GL1 CFAP298 RAP2B AIFM3 KCNB2 MCM7 FZR1 EML2 ARHGEF38 TP53BP2 SEC23B NBDY DNAJB2 TM7SF2 NDRG4 MAGOHB NFKB1 NID2 IL40 SFTPC CGREF1 GPR176 GCDH COMMD5 NMT2 MNT CYB5R2 FAS LMBR1 LGALSL C1S UBOX5 CD83 MEIS1 TBL1XR1 PRRT2 MATCAP2 ZFYVE26 AMOTL2 KLF12 CEP135 RICTOR ATF5 RCOR3 PABPC1 TRNP1 RPEL1 ITGA7 RNF213 RELA TMTC2 PCSK2 GPBP1 NEURL1 WNT10B DUSP22 ZNRF1 FKBP5 LMAN1 AREL1 GLCE ATP11C TNFRSF9 COX20 POLM JUND CKS1B P2RY11 TXLNB MPND B2M RPRD2 SLC3A2 AGTRAP ANKRD29 POLR1F QTGAL EN1 ZNF664-RFLNA MTHFR WRAP53 NFXL1 EIF4A2 TPMT TGFB2 C11orf96 DUS1L KLF10 PPP1CC CSF1 SLC37A4 IL1B TAGLN2 DNAH3 B3GNT5 CCDC25 MINPP1 ITGA5 VANGL2 PREX1 CIMAP1C ARID3B DLX2 MASTL ZBBX PROSER1 PDAP1 TAF1 NINJ1 MAFA AGR2 WDR89 ZSWIM4 CXCL3 POPDC3 FLNA CCDC9B STRIP1 PLEKHA3 ST3GAL3 EIF5A MMD WWC3 TSHZ2 CLOCK BLOC1S1 TMEM250 SLC25A37 OLFM2 ERAL1 BORCS8-MEF2B GRINA PLEKHA1 ICAM1 CD109 FBXO48 LIF DDX20 GOLGA7B RFX2 IL27RA SLC16A1 EMSY ANKRD22 ANKLE2 HLA-DQB1 RFX5 ASAP1 TLL2 SRCIN1 WNT1 IRF5 SIT1 GEM FPGS ZNF718 TAP1 NOTCH2NLB HOXC10 SEPTIN8 INHBC TMEM50A RORB PCDHGA5 H1-4 H3C15 CDK12 CX3CL1 H3C11 PLCE1 TRIM47 SYT1 MCIDAS OBSL1 IP6K3 COMMD3-BMI1 MKNK2 GALE PTPN3 SIRT3 ZNF250 CYB5R3 ZBTB7B CXorf38 NUP58 USP45 ESPL1 PRCP KRABD3 CSTF2 S100A12 KYAT3 UBQLN4 SLC66A2 PHLDA1 ZBTB1 MIEF2 PPP1R2 NR2C2AP ALPK1 DAPP1 CLTC NUP153 PRR14 CDCA4 AMN1 TMEM165 JUN PANX1 CD38 ANKRD46 PIK3R1 NEU1 ALAS1 TOM1 CRLS1 VPS18 SMARCA2 GORASP2 WDR48 MSX1 SPSB1 VGLL4 NIBAN1 NRM DCANP1 VIM PTPN2 PTRHD1 NRARP GATAD2A ZNF837 PPFIBP2 PRPF3 SMIM14 PRDX4 POLR2I EFTUD2 PRR29 DDX47 AHNAK DDX21 CELSR3 COX4I1 PRR20G LSR XAF1 FHIP1A MZF1 RIGI FKBP7 NAA25 CORO1C PTPRM CBX5 NEURL4 ARSB WDR83OS KLF9 GALNT6 LRRC49 SPHK1 NCOR2 GAS6 H4C12 SRD5A1 MARF1 MAFK YPEL3 RBM47 PLEKHG6 METTL21A HILPDA ZNF500 BID ZNF670 PEX26 TMEM69 SURF6 RNF224 MYB MFSD2A RAB30 LSS PTPRU AKAP11 MSH3 BCL6B NOD2 ZNF697 PHYH CYB561D2 CHAF1A NIPA1 TGFBRAP1 ACADVL SCARF1 GGH HSD17B8 CCDC102A FNTA MAFF DDX39B ETS2 RNF208 PTGS2 PBX2 LCN2 RPS6KA1 DIPK1A KISS1 TTC6 NRXN2 SYNGR3 GXYLT2 STAT1 ATG16L2 LACC1 JADE2 ARF3 C6orf62 POMK CAPNS1 NAMPT PPP1R15A YARS2 IRF2 CD82 GTF2A1 RLIG1 SLC25A26 SOS2 PTPN14 AP3S2 CBLL1 CNTNAP1 SGO1 GH1 RPL6 RASSF9 CYB5A NBR1 EPS8 MFSD11 QKI CHD4 MICOS10 PAK1 PDE6D TGIF2-RAB5IF MUC1 UST BNIP1 OPTN PABPC3 NAA50 ARMC5 CLIC3 C11orf68 PRPF39 FER CXXC4 S1PR3 SMCO2 ODAD1 PSME1 CALR TRIM41 NOTCH2 AURKB ETV4 HPF1 COG5 SPMIP4 KYNU CDKL5 KCTD11 DDX39A DRAP1 PDZK1IP1 MYH9 REV3L USP11 KMT2E BUD31 NHLRC3 AKR1B1 EMP3 S100A10 ATP5ME BCL3 FBXO46 MCM8 CPN2 NMNAT1 GTF3C3 LSG1 IL1A RARS1 RHD ABHD1 GARIN1B RAB40C FKBP15 MAML1 LIMD2 PPP3CA GJB3 ARHGEF40 ASF1B RPL39L IMMP2L PCLAF HEPHL1 RAB35 VEZF1 SEPSECS SBNO2 PIGV ANKS1B TMEM205 TMEM151B TTYH1 SLC52A2 MACIR H3C14 VAV1 ACTR8 GALNT9 CASC3 MCFD2 GPATCH2L ECHDC1 DOC2A CHD2 DTX4 BHLHE40 FDPS CCDC107 H4C16 POLR2A WDR75 MED27 MGAT2 ARHGAP39 TNFRSF10A ACBD6 TMEM265 CDK3 DNAJC10 TMEM132A CTC1 KDM6B SLC2A6 DDX31 IL18R1 APOLD1 FURIN MIDN PVR CENPS-CORT FAM111A SMG9 CENPU ZDHHC24 ARHGAP12 DXO RPS3 NRAS SLC9A9 RIMS2 PDCD2L NDRG2 PSMB9 MPP3 KLHL22 IPPK DHRS13 GNG13 KLHL36 SMPD2 TAF4B ZBTB17 ADAM17 SIRT4 HOXA4 ZPBP2 NOTCH2NLC SCGB3A1 EGR4 LGALS3 TNFRSF6B SCNN1D UEVLD IGFL1 STXBP3 GGT5 SPACA5 REL PLGRKT ATP6V0A2 CXCR1 RSL1D1 SUN2 HSPBAP1 CAPG MEIS2 TNRC6B PAK3 TMEM217 C3orf22 CCNL1 PAK4 IRF6 USP13 ZXDB SIAH2 PLEKHA4 KIF2C FAM187A TET3 NAB1 BHLHA9 ETV6 KLHL18 PLA2G2E ASXL3 ACSS1 PLAU SFN NANOS3 RHOV CS METTL1 LDAF1 RCC1 JAM2 PTGS1 HIVEP2 CRB3 SEC24A SHKBP1 KLHL21 APBA3 DCLRE1B BTBD19 ATP5MC1 CCNG1 GADD45A MEAK7 CDK8 RAC2 CENPS ABTB2 RAB3A SLC25A40 H2AC16 SLC13A3 C2CD4D MICAL2 MAP4K4 GALNT14 CCDC28B BRD2 SH2D4A MESP2 H2AC21 UBA5 SCAF1 RPL23 NEK8 GRK3 NDUFS7 SMOC1 KLF6 CDC20B PRR12 MT2A MXRA8 TBX6 RSPRY1 FLOT1 WDR74 YES1 PRDM11 USP24 ENKUR KLF2 CTDSPL2 ZNF740 PDE4A TMEM126A TMEM95 BRAF DDIAS DPAGT1 EIF2S3 CCDC92 MCCC2 C3 NFKB2 EPB41 CPNE9 EMC9 AWAT1 GGA1 NR1H3 SEH1L ATP9A KIF3C ERCC6L2 GPR162 PHLDA2 HYAL4 SKIL COPS7B ZBTB14 GJD3 KRTAP3-2 RING1 RPS5 ARL6IP5 JUNB PGAM5 COL27A1 ST8SIA4 HAS1 PI4KB CSTF2T COL7A1 B4GALT2 SLC1A5 HORMAD2 TMEM158 SLC44A1 ZNF436 TPD52L1 CLGN MICOS10-NBL1 KCNS1 GORAB NDRG1 KDM4A KATNB1 RAD18 ZMYND8 HCAR3 MMP9 FOXK1 PTPN11 EPB41L2 GRAMD2B ART4 RDH5 TBC1D10A RRM2B GSDMD DAXX SERPINB2 C17orf58 NFKBIB DGKH DIAPH2 AKAP8 TMEM258 PPP1R15B TRIB1 TPPP3 COL25A1 CEACAM19 GABARAPL2 CD300A SECISBP2L PTGR1 EXOC6 UGT1A5 IFITM10 CNNM3 TTC21B MARK3 PMEPA1 SH3RF3 MTURN IL7R B4GALT5 AKR1B15 MBP KSR1 RPL10 FHOD1 RLN3 MLLT6 XPO4 GFM2 MARCKSL1 GSTO2 SAMD10 IVNS1ABP TNFAIP2 GABPB1 LGALS1 TBL1X ZNF706 OVOL1 YJU2 ZC3H12D PDLIM7 SRFBP1 CFL2 SLMAP AGBL5 TNIP1 ZNF710 HNRNPL CYC1 CNOT9 LONRF1 FGF11 SCN11A DTX2 S100A4 IGSF3 BACC1 UMPS ZNF639 ZBTB21 AIG1 PPID CDC27 IL15 KBTBD7 KDM8 ICAM2 XPO1 USP43 RRP8 ERN1 IL7 UNC50 ZBED6 MEFV NXT1 COL5A3 PER1 ATP6V1A NSFL1C PLOD2 TSTD1 CP SAA1 ANXA5 USP31 PSME2 DDR1 TSG101 SLC5A9 FSAF1 ENAH DENND6B TRAF3 USP7 ATP6V1G2 ASB9 LZIC RPS7 EMP1 KCTD2 ARSG DRAM1 MTFP1 FAM89B GPATCH4 RND1 METTL2B CRAMP1 PARP12 NSA2 CCL4 PARP1 HNRNPC TIMM21 MIOS FAM110A PALD1 USP12 HACD2 OR4F6 BTN2A1 ENO3 BCL9L POC5 PLA2G4F HS3ST1 APLF ZNF839 ACTA2 PLEKHH3 TMPO EPB41L1 CIRBP FSTL3 RB1 RP1L1 NR1D2 PEX7 DOK7 LIMK2 RBPJ ABCA5 SPATA6L NPHP4 ZC3H12C CLN6 RBMS2 INO80C IFIH1 RWDD2B ZBTB4 INHA HNRNPU CSAD SLC35G6 TTLL12 SBK2 SWAP70 PDCD5 FTHL17 CYB5R1 RDH8 BCR NDUFAF4 ZNF140 CYREN GTF2F1 SCAF11 COL8A2 CYP27B1 TFE3 CRADD RASA2 EED ZFP36L1 GTF2IRD2B IMP4 C4orf33 GADD45B CFLAR CD44 EXTL2 MDC1 LASP1 HERC3 MTCL3 CTHRC1 KLRC2 KRTAP5-10 SLC9A8 FMNL3 HS6ST2 ACBD5 CCNJL GTPBP2 IRF2BP2 ZFP36L2 MMP1 LPP PQBP1 TMEM102 CELF3 TIMP1 KBTBD2 WDR11 SIRT1 STK10 DENND4A PATL1 G6PD ITGB8 ARK2C ATP10D MLKL FBXL3 C2CD2 EEF1A1 ZMYM3 SERINC4 RAB29 FRAT1 TARBP1 CLCN6 ALOXE3 SCNN1G STX1A PHF24 C12orf57 DNPH1 TRAF2 CENPO ARHGAP27 GGCT CSRP2 EPHA2 KLF1 MREG HYAL3 TSPAN4 H2AC14 COL5A1 IRF7 ESCO2 SEMA3B PGS1 ZMIZ2 RNASEK SLITRK5 YME1L1 TRAF3IP2 ADGRE5 ASGR1 SMURF2 PLLP SPAG9 CYSRT1 FDCSP PSCA SMARCC2 PTGER4 ZNF566 RFFL GBP5 PLEKHG7 CD274 OLA1 SFRP1 KLHL25 VPS37C NUAK1 BORCS8 SEC14L5 RNF31 PLPP6 SMG7 CCR10 TP53 CIP2A CREB3 EGR2 CDCA7L RFXANK ARL4A GCFC2 TCF7L1 SYNGR2 TSPAN19 MYEOV TAF1B TMEM47 MSLN PTGR2 F3 CD7 TGM2 ATXN1 WNT10A DCLRE1A JPH2 DEPP1 DENND2A PIM3 PAN2 SFT2D2 TALDO1 RDH16 ARHGAP24 HFE TBC1D4 SEMA4C DMXL2 ITGB2 DOCK1 PPP2R2A SPATA21 UPK3A IMP3 IQCC JMJD4 FOXO6 SLC16A6 BIN3 IL6ST SIAH1 TJP2 PPP1R18 TMEM204 RPS19 GCA BRWD1 LRFN1 MED20 LIME1 AP1AR NAGK ZBTB10 ZBTB26 HDGF ZNF318 NR3C2 RBMXL1 IER5 APOBEC3A_B NHS EPB41L4B PACS1 TENM4 IKBKE EMC2 UBA52 MIS18A ELF3 OSCP1 FEN1 LRCH3 TRAPPC5 LAMTOR2 CKB FBLN2 CHEK1 TTF2 NDE1 NCAN RAD51B TLN1 CEP83 TM4SF1 ANP32E NOTCH3 TTC12 SHISAL1 DUSP8 HPCAL1 CLDN9 ITPKC GPX4 TESK2 MTG1 SNX15 PDZD2 WDR38 DCAF8 DDRGK1 CCND3 TRIM25 TNFRSF10D DZIP3 SET ABCF1 FBXL6 ZC3H11A CXXC5 PALM2AKAP2 HES1 CHRNB1 NQO2 NOTCH2NLR RNASET2 CD300H DDA1 COX19 GABRA2 INTS3 MAD2L1BP STEAP2 IRF1 GABRR3 PLK3 PAM DMBT1 ZNF605 PGBD4 CLIC4 WBP1 ZNF446 CCDC191 WDR73 DENND3 SLC25A11 ERBB4 LAMC2 ANKRD10 KRABD5 PLCG2 SHH METRNL BAZ1A MAP7D2 COMMD3 GINM1 NRN1 MRPL24 ZNF221 NXT2 ZC3H12A NPRL2 SERPINH1 MAP3K20 ACYP1 TFEB FFAR2 ONECUT2 GUCA2A ANKLE1 VPS28 SNAP23 SCN4A GLRX5 CD59 STING1 HROB CCDC137 GGT1 MAPK14 GNPAT GTPBP4 VHL SH2B3 SERPINB8 MAB21L4 VRK1 CYFIP1 H3C1 CCDC93 CDK19 PCDHA4 PDGFC LCMT2 ELF2 KMT2C ECT2 HAPLN3 GNA15 CXCL2 ERO1A ANG FAAH2 STK39 AMT H2AC6 H4C11 TTC32 MMP19 BPHL ARPC1B TLE1 SNAPC4 AP4E1 GTF2E1 KCNN1 CLHC1 PRELID1 FDXR FCHO1 PIK3R3 C5orf15 SLC18A1 H1-1 SDC4 G0S2 ARID5B SLC35H1 MVK PKM IL17C CIB1 ACTR3C ZBTB22 EZH1 ABI1 SYS1 FASN PFKM FCMR ZNRD2 IER2 SLC35E1 RGS2 SMS CHD3 CDK17 GYS1 CAMK1D KIAA0040 RNF227 RHEX MUC22 OPA3 RTN4RL2 NR4A3 SLC52A1 RINT1 KLHL32 CGAS MAP4 BDKRB1 FMO4 H2AC19 SLC5A6 XYLB VDR NFAT5 SENP3 NFIX NOP9 PRRC2C EMC8 TNFSF13 ELF4 ARL14 SMURF1 IFT140 TAPBP FAM167A CD300C BSDC1 L3MBTL4 CCDC57 H2BC5 ERGIC1 SRGAP3 CXCL1 UBA3 BTG3 STX10 OPN4 DYNLT4 FTCD NFKBIE PRMT1 IL32 HYPK ZNF84 MITD1 SLC31A2 HBP1 ZNF827 ESRRA MPEG1 HBEGF C1D ASS1 ZBTB5 SLC25A43 TRIM8 CTDSPL FAM124A TJAP1 SUCLA2 H6PD LPXN STAT6 SOCS2 NAP1L1 TEPSIN ANKRD33B BCL2L2-PABPN1 ING2 TGIF2 BIRC3 CALY EDAR CFAP52 PLAAT2 MTCL2 H4C7 SLC25A23 EMC7 TLCD1 MARCKS RTL3 PARK7 SAA2-SAA4 SHLD1 MAPK6 CCDC97 MUL1 RNF126 SIRPG ATRAID PRICKLE3 CXCL16 PLEKHF1 MAGI1 SLC17A9 DNAJC8 COX18 POLR2L EFNA1 CFAP251 SENP1 CKAP4 SLC36A4 ETV7 PPP1R26 SPPL2A BMAL2 ZNF76 CAP2 KLHDC7B NECAP2 MMAB SS18 ZBTB25 GCLC C2CD2L KCNC1 ARL14EP ANO6 KREMEN2 ABHD8 QTRT2 PLIN5 PNRC1 SHMT2 ACTN3 UBXN1 SPOP H2BC14 RABL3 HNRNPF LRFN5 BAIAP2L1 TFPI2 TOP6BL DNAAF19 TRIR H4C3 UBALD1 BRD9 ARRB1 PRSS8 FMNL1 UBB RUSC1 SRPK1 TMEM14C ZFHX2 KLC1 ZC2HC1C HMGXB4 H2AC20 FTCDNL1 H1-6 ISY1 KRT74 GOT2 ZNF678 ALX4 TIMM17B DOC2B TUBB4B NSUN2 CLASP1 NUMBL TRAF1 DNASE1L3 H3C7 GKN1 ZNF362 PTGER1 FAM204A GGA3 NDUFB7 CTSC BYSL PRPF40B ZFP91 TSEN34 VMA22 MAP2K4 C14orf180 CARMIL3 ATXN2L MTX1 RAP2C SGSH PI3 RAPH1 RACK1 NEK6 ROBO4 SUMO2 SAA2 ARFGEF2 USP28 ZNF33A AMER1 ZNF267 BCAR3 PLA2G4C PXDN PRKCD CEMIP2 ZNF34 KCNK9 EIF1 GEMIN8 ZNF695 MARVELD1 CAMK1G CGNL1 MMEL1 KANSL1L COL19A1 TRPM7 PARP8 NAF1 AURKA PDLIM2 JMJD6 EDNRA PARP10 CYLD MEPCE POLRMT HSPB1 CCDC122 MAN2B1 CEPT1 BCL10 IL23A LGI3 KIF9 TNFAIP3 STAP2 MCEMP1 BTN3A2 GATAD2B HSPD1 MMP16 CEP72 BEND6 MEIOSIN HARBI1 H2AJ MRPL54 TUT1 IER3 ARID1A CLEC2D NUDT15 LYRM4 NOLC1 HLA-A NFE2L2 UBE2T MARCHF3 WWC1 H4C1 CHIC2 TRMT61A NBN MEGF8 C16orf46 SYNPO MTMR14 SELENOT PTP4A2 TFAP2A SGPP2 GNB1 KCNK4 PIEZO1 GPR137 CERCAM CBR3 SLC30A7 NPTN NPC1L1 OTUD4 SFR1 ACSL1 PNISR H2AC18 BCL11B RCC2 MAP4K2 CRB2 INO80B ALCAM ZMYND15 ATG13 RNF151 FXN RMP64 KCNJ13 FASTKD5 STX4 CSF3 PIGP RHOU FCHSD2 CAST USP37 BKGD NEURL3 MAZ TSPAN1 OXLD1 AMACR CANT1 SH2D5 HIVEP1 ZNFX1 INAVA LRG1 CXCL10 STIM2 RBBP4 TRIM55 BRD4 NAA38 PKP4 SLC35E2B SDR16C5 ITGBL1 AGAP2 AKNA THBS1 BST2 AMTN IL4I1 CDC37 STX8 CATSPERQ AHR MYBPC3 TMEM120B SKIDA1 UPP1 PILRA DLG4 ZNF608 MAPKAP1 ATP23 UBE2H AP5B1 LARP6 RTKN TUBB ALMS1 CLK4 ACP2 TMEM63B NEUROD1 NDUFAF8 CA11 HLA-F CCDC3 MAST1 SEC16A RNASE4 SACK1G LOXL2 MYL2 KLRC3 SNRPE MXD3 ZNF664 AZIN1 ABCA12 RPS2 USP3 N4BP3 CTSS ZNF587B USP49 HCST EFHD2 RNF103 RBL1 ERF CCDC148 TIFAB NECTIN4 ITSN2 LY6K THAP6 PHF21A WBP4 SLC4A8 ABCC2 RBM23 PPP5C TMEM14B PDE8A DBF4 LRRC1 DOT1L CMTM3 PLA2G6 SLC1A3 ZCWPW1 RIOK1 PCNX3 VSX1 EHD1 HSPG2 CEMIP MKI67 SLC25A48 FOXP1 PSMD13 H1-10 STARD10 NEK2 PHF1 TMEM190 BPGM ADPRH MID1IP1 TRIB3 CDC73 BMP1 CFAP418 FBXO39 CCND1 ZNF217 DPP3 UPF2 LZTS3 KRTAP5-11 GRN CTBP2 NOC3L PTK6 CPED1 TIPE1 HNRNPR VEGFC AVPR2 MAK FBRS CPXM1 DIXDC1 ZNF157 TAF8 TTC23L SPINT3 S100A3 H2BC9 DUSP4 MB21D2 TACSTD2 ANKRD13D TFDP1 NOB1 H4C4 TMSB15B DLD NDUFA7 KDM1B DDIT4 PPIL6 OXTR TMPRSS9 BCL7A CPSF3 ZNF33B CATSPERE GNG4 GET3 UPF3B INKA2 CYB561 STX11 TGFBR1 SIRT2 CRYM DUSP7 MFHAS1 GRK1 KCNN3 ATP2C1 PCDHGA4 PPTC7 DST

Column: mmc2.xlsx-GeneLists_149_PROMOTER-156
Genes (103): RPL13A ASB9 ATP2C1 DGAT2 BACC1 NSFL1C USP31 CCDC97 GPBP1 SACK1F CFAP91 SBNO2 ZC3H12A PARP8 RDH16 NFKB2 JUNB RSRP1 LTB WRAP53 CDK6 ZFP91 PAN2 NEURL3 KBTBD2 IL23A MITD1 NFKBIA SFR1 SMG1 BMAL2 MAGOHB ZBTB22 TSPAN19 TNFAIP3 RAB24 SIRT2 SMCO2 TMEM50A MUC1 IL32 UXS1 PRELID1 TNIP1 TNFRSF6B TNF TRAF2 CYLD MAP4 NFKBIB PRMT1 TAPBP CCNG1 TRAF3 WWC1 NRAS CXCL1 CDC27 SGPP2 TDO2 SCAF1 GH1 MRPL30 TMEM132A CHD2 FAS NFE2L3 RHOV RAB42 PRDM11 PKM CREB1 RNASEK LRRIQ1 PLEKHG3 KCNN1 BIRC3 BIRC2 IER3 BCL3 RPS11 TBL1XR1 ZNF678 SPPL2A APOBEC3B ZNF688 USP49 FOS RRAS NFKBIE IL6ST IKBKE RHEX DAPP1 ACTA2 ZFP36L1 SDC4 LPXN FAM167A TP53 INO80C FLOT1 RHD

Column: mmc2.xlsx-GeneLists_149_PROMOTER-352
Genes (272): ZNF3 IER5 RPS3 MARF1 PHF24 PIK3R1 FXN RBM17 CXCL1 PARP8 KCNN3 TTC27 AHNAK MAK FTH1 CD209 WWC1 POGLUT1 PLA2G6 SDC4 DDA1 SMARCC2 CD59 MUC1 GADD45B PI4KB EPN2 APLF CCDC57 FAM111A ZNF221 ABHD8 PTPN2 IMMP2L LIF KCNN1 B2M PTX3 CTSC CKM ACTL10 CCDC137 MRPL30 GSTP1 NDUFAF4 TTC22 CKAP4 GOLGA7B PDZK1IP1 MAN2C1 FTHL17 NKX3-2 TSPAN1 STAP2 C6orf62 CCDC92 CEMIP2 ZNRF1 PAN2 UNC50 HIVEP1 CD276 PABPC1 SKIDA1 IKBKE MUC22 EHF KANSL1L SCNN1G SIRT2 CXCL2 ZNF688 PI3 NEURL3 C3 CEMIP TRAF1 CCL20 GJD3 NOD2 BIRC2 FJX1 NDE1 BIRC3 CXCL3 PAK4 TTC32 MMAB CHST15 PIGV KRTAP3-2 MTMR14 NFKB2 ZNF664 ARHGAP24 HYAL3 SIRT4 CFAP91 C20orf144 RELB MOB3C COA5 ZNF827 AGBL5 FBXO48 SLC25A11 MIEF2 PFN1 GNA15 PRPF40B PEX7 YIPF3 POLR1C KLHL32 RAB35 ARL1 METTL21A PIK3R3 GATAD2B CDC27 IER5L AKR1B1 ACYP1 TNFRSF6B RRP8 TRPV3 AIFM3 ALAS1 B4GALT5 DUS1L BCL3 APOBEC3B MITD1 CMTM3 DDX39A TMEM132A SLC30A7 SFRP1 RCOR3 MRPS9 NFKBIE PMAIP1 TMEM95 SRF FBXO39 TNFSF13 SCO2 EXTL2 JUNB TDO2 DAPP1 LRP4 EGR1 NANOS3 ZC2HC1C TNFAIP3 TYMP NFKBIB CCDC107 PSME3IP1 XYLB ZNF639 ARF3 GH1 PRMT1 FURIN ACOX2 MRPL34 CCDC3 PDZD2 SMG7 CD83 IL32 IRF1 GPBP1 NAA80 CCND1 SHH SAA1 CA11 SAA2-SAA4 NFKBIA TNIP1 PALM2AKAP2 MAP4K2 TRIP13 ANKRD33B MARVELD1 DPP3 WRAP53 WNT10B CCNL1 RBMXL1 SCAF1 FLII SENP3 ZC3H12A COX19 MPEG1 PLAAT2 NSFL1C BMAL2 KMT2E PLPP4 MVK PVR MPND SNAPC4 GNG13 DLX2 HCAR3 HNRNPA1 ZNF664-RFLNA HIVEP2 TP53 HMGXB4 PDGFC SUCLG1 FBLN2 VPS37C FFAR2 FOXP4 RSPRY1 CCNG1 PLEKHG3 THBS1 INO80C CBX5 OPTN REL ILK ATG16L2 PRKCD KCNA2 KCTD11 SYNPO ZBTB10 HLA-A TAF4B AP1S2 BRD9 MAP2K4 KYAT3 VRK1 EML2 EDAR TRNAU1AP PAGR1 KATNB1 HDGF RAB38 ZC3H12C IRF6 IL23A MAP2K3 PRRT2 TRAF2 TNC P4HA1 LSS DIPK1A SAA2 RRAS BNIP1 EFEMP2 EPCAM ALOXE3 OXLD1 CTSS EEF1A1 CREB1 NAP1L1

Column: mmc2.xlsx-GeneLists_149_PROMOTER-NFKB_Union
Genes (1853): NEK2 UPP1 FBXL3 NECAP2 MDC1 S100A16 CYB5A MYH9 TMSB15B FOXA1 DNAH1 GET3 ADGRE5 ABCA5 NFE2L2 ANKRD46 TSLIG1 C11orf68 LIMD2 DDX21 CNOT4 LHFPL6 CXCL14 WDR73 OPN4 CYB5R1 UBA52 GRINA ZDHHC18 PLAU NDUFAF8 NAMPT GARIN1B MEIOSIN EMC8 TMEM102 TBL1X TUBB ZNF566 TTC3 RBM47 DUSP8 PBX2 ANKLE1 CCDC122 ICAM2 ZNF446 UPK3A MAZ CLASP1 TTC23L KCNK4 NNMT IP6K3 PAK1 DUSP22 LAMC2 VAV1 USP12 SIRPB1 EHD1 ETS2 STXBP3 PTPN3 CYB561 NSA2 PLEKHF1 HLA-F RRM2 PTPN6 BORCS8-MEF2B XAF1 WDR70 IQCC GEMIN8 C1D PROSER1 CORO1C UQCRC2 ZC3H12D BDKRB1 SEC24A SUMO2 MBOAT7 CLTC STRADA LDB1 AMACR PDCD2L MNT VDAC3 PTK6 TMPO MAML2 TMEM217 ZFHX2 MPP3 HBP1 PDE4A ZNF318 S100A4 ERAL1 PLS3 EPS8 C1QTNF1 NR4A1 LDLR SRD5A1 PSMA4 STRIP1 NFKBIZ NMNAT1 DHX30 WNT10A EXOC6 KIAA0040 NAA25 AP1S2 CPN2 GORAB USP11 HNRNPL TPSAB1 TPMT GABPB1 DUSP4 SPHK1 C2CD2L HPF1 C4orf33 ETV6 NSUN2 CCDC24 IPO9 CYB5R3 PRR20G CDC37 HBEGF FNTA NTNG1 SSBP3 TTYH1 NBDY PSMB9 AVPR2 TLE4 KLHL5 PILRA SPMIP4 PPP1R2 AMTN SPATA31G1 OBSL1 SCLT1 SLC16A1 SMURF1 FNDC3B KLF2 SNAP23 ZNF587 ZNF41 NOTCH2NLB PAPSS2 C17orf58 DCLRE1B CAPNS1 CERCAM ZKSCAN8 CAMTA1 BCL9L CASC3 STX8 KLHL18 RND1 RELA TSC22D1 ANLN SBK2 RNF103 VHL PSTK USP7 MKNK2 TFE3 ISY1 INO80D GNPAT UBA1 SLC25A23 TET3 TMEM59 PPFIBP2 FASN PTPRU BPGM IL15 TSEN34 APBA3 NOP53 PIGA MCCC2 CPNE9 SPATC1 SLC25A40 NINJ1 NOB1 ZBTB11 HSPB1 SIX4 SEMA7A NDRG2 TRMT61A MAFK USP13 CCDC148 SHLD1 TIFAB ANGPTL4 GYS1 OSCP1 RASSF9 FBRS RPL10 LRMDA CD109 ARL4A MAST1 SUCLA2 PPP1CC TPPP3 CD274 SLC5A11 SLMAP PPP1R18 RAB29 EFTUD2 LAMTOR2 MCFD2 SMOC1 C11orf96 BCL2L2-PABPN1 ADPRH QKI GORASP2 OLA1 H1-4 GALNT6 GCH1 YTHDF3 ZMYND15 RIOK1 RBBP4 SEC16A TINAGL1 EREG UEVLD SLC25A43 VPS28 FAM187A MPP2 COL5A3 NOTCH2NLC TRIM47 NFKBID TNFRSF10D ZDHHC24 NRXN2 DNPH1 PPTC7 POMK FZR1 MARCKS GTF2F1 PPP3CA OR12D1 CIRBP RTN4RL2 CFAP52 CRLS1 CNOT12 KLRC3 USP43 CBR3 STIM2 CFAP298-TCP10L RLIG1 DNASE1L3 DMBT1 ATXN1 TUT1 RBM23 TNRC6B LCMT2 RNF224 MYPOP CELF3 H3C7 MRPS24 RAD18 CAGE1 SH2D4B PKP4 CHI3L1 CGNL1 CDK4 SH2D3A DDX47 ARL6IP5 QTRT2 GTF3C3 BCL10 UGT1A5 ATP11C NPRL2 WHR1 KRTAP5-10 CXXC4 ZHX2 SLC25A12 RAB39A JAM2 TMEM69 ASF1B DTX4 SHISAL1 MYB EIF2S3 UPF3B BCAT1 HS6ST2 GGT5 TGM2 GPR137 ALG6 UBE2H MAB21L4 SPACA5 MEPCE RRM2B CCDC28B AP1B1 JUND DDTL EPB41L1 PSME1 PLEKHG6 FGF11 LY6K PFKM S100A12 BYSL CHIC2 CFAP418 HORMAD2 MLLT6 SLC25A37 MCEMP1 ANKRD10 LONRF1 METTL23 CD209 S1PR3 NQO2 STARD10 IL7 SRSF2 PTGS1 GGH MEAK7 DARS1 SLC36A4 ZNF608 CLGN TMEM151B EPB41L2 ENKUR H4C3 EMP1 MAFA LGALS1 MB21D2 CDC20B WAC RBM27 CTDSPL2 S100A10 CNTNAP1 GINM1 TMEM204 COL19A1 ZNRD2 KLF12 AGTRAP HSPE1-MOB4 C14orf180 BTN2A1 ZBTB25 NEURL1 PLA2G2E FAM89B MMP1 ADGRB1 PER1 UMPS TAF1 KCTD2 JAGN1 PAM PHLDA2 RAPH1 AP5B1 AZIN1 SERPINB2 SEPTIN8 HSPG2 FITM1 ZNF837 DCLRE1A TRPM1 FOXK1 TAF10 CSAD NGRN CFL2 TLE1 MYBPC3 RAP2C ERF KLF1 PPP1R15A IPPK ELF3 PPIL6 TGIF2-RAB5IF FKBP15 PARP12 PPP1R15B RAMP2 TAF1D H3C1 MFSD2A USP37 CPSF3 BCAR3 IMP3 GPATCH4 HILPDA PSCA MRPL24 YEATS4 COX18 TICAM1 GRAMD2B IRF2 DGKH MMP9 FMNL3 TSPAN31 THAP6 KCNB2 NR1H3 GRK3 DNAJC8 MIS18A PRR14 TESK2 CCR10 EPB41L4B PTPN14 EMSY RB1 CCDC93 NOVA1 PRPF39 SREBF2 CALR MREG KDM8 R3HDM2 SLC49A4 SCAMP3 ABCC2 CFAP298 ZBTB5 ACP2 S100A3 TBCB RPL23A SUV39H2 ABCF1 APOBEC3A_B MSH3 FOXO6 MYL2 MAPK6 PHYH POLR2L ACADVL PCDHA4 FDXR KIF3C ZBTB4 CPXM1 QTGAL MED18 MVB12A UBE2T SPATA6L OAS3 CTDSPL COMMD5 KIFC3 PSMD13 PPP1R26 EMC2 SIRPG NAGK BBC3 MAPK14 RAB22A PLIN5 JADE2 RRAD LIMK2 STX1A CDKN1A ACAD11 TIMP1 GBP5 ST7L CCL4 ZNF595 RNASE4 PRCP TLL2 TCF7L1 ACOX2 DUS4L PPAT TNFAIP2 APOLD1 EDC4 PARP1 TMEM265 EPB41 GLRX5 TMEM250 WBP4 TRAPPC10 ZFP36 SFT2D2 EIF1 MAP3K8 SLC17A9 POLM TMEM205 LSG1 PEMT TRIM41 RFX5 CLCN6 LIPT1 ELMO2 CFLAR YPEL3 CDC73 CLIC4 H4C7 ACSS1 KLF10 TSGA10 ADIRF TMC1 PPARGC1A TSG101 JPH2 PCDHGB2 FER ANKRD22 ARHGAP39 CLHC1 H2BC9 SFN ESPL1 L3MBTL4 RHBDF2 CXorf38 TCF7L2 ARL14 WDR74 FGR AGXT2 IFIH1 ING2 TMEM248 NOLC1 SET TGFB2 SIX5 FCHSD2 TJP3 CDK3 ENAH RPS2 VGF PNRC1 GTF3C4 TPT1 LGI3 TTC21B FLNA SMPD1 GTF2A1 AURKA INA TIMM17B WDR83OS FAM20C APOBEC3A RNF31 ZNF839 COPS7B RORB KIF9 RIMS3 PPP6R2 TRPM7 SLC52A2 RABEPK ZNF718 TEPSIN TXLNB LOXL2 ATG13 CEP192 NUMBL NRARP TLN1 INPP5E CARMIL3 CD7 TJAP1 NEK6 SYS1 H3C15 MAPDA EED NRN1 FLVCR2 KCNV1 CENPS-CORT COQ8B H3-3B RFFL RAB34 LRFN1 ACTR3C SGSH TTC6 NUDT15 CNOT9 RNF227 FRAT1 LTBP4 AURKB CTC1 H2BC14 REV3L RPS11 SIT1 ACTL10 RTL3 SRPK1 CD44 STING1 LDAF1 THOC1 POLR2I IRAK3 TMEM258 ZNF250 CEP83 TCEA2 ZNF436 SLC9A9 ZFP42 PFAS RNASET2 MACIR DDRGK1 ARID5B PIK3IP1 BHLHE40 GABRR3 MTURN DUSP7 AKAP8 LYRM4 KRABD3 NPNT NXT1 WDR38 FANCI ABCA12 C20orf144 LRRC49 AP4E1 WDR89 ZMYND8 ITGB1BP1 ZNF670 PLEKHA3 TIMM21 ATXN2L EN1 DCANP1 IGSF3 GPR37L1 GRK1 MRPS7 CDH13 HYAL4 GTF2E1 ERN1 SMS GPBP1L1 XPO4 ATP6V0A2 WDR83 CPED1 AKNA ZBTB1 SRFBP1 PLEKHG2 COL25A1 JMJD4 EFNA1 AP4M1 MZF1 ARHGEF38 SPINT3 ALPK1 CD38 GALNT18 HOXA4 NOTCH3 JUN GALE SLC18A1 TMTC2 FOS AGR2 CYFIP1 DEPP1 GKN1 INKA2 MAP3K11 SYNGR3 HACD2 PPP6R3 TRAF3IP2 NHLRC3 BRWD1 NRM PDE6D LGALSL CHRNB1 AMER1 CEP72 RBPJ SESTD1 AMT IFNAR1 MBP KRTAP5-11 NUAK1 GATAD2A EFHD2 DOT1L SLFN12 RMP64 ZNF587B SLC25A26 PIM3 PATL1 TENM4 HNRNPU ZBTB17 SCRT1 SLITRK5 ATAD2B CXCL16 CIP2A TMEM120B CHD3 UBA3 ZFP36L2 CX3CL1 TFPI2 RUVBL2 DRAM2 STK10 MTHFR C5orf15 DDIT4 FCMR SWAP70 FDCSP KSR1 CD82 SKIL LRCH1 XPO1 ZC3H11A ARPC1B RARS1 TNFRSF9 ITGB8 SAT1 CYB5R2 TBX6 STEAP2 ADGRA3 ST8SIA4 PLOD2 ETHE1 ANO6 H1-5 G3BP1 DENND4A SYT1 BTG2 PREX1 DHPS MFSD11 MAP3K2 PTP4A2 NMT2 CAP2 CCND3 ATP2A2 BST2 PCDHGA5 ABHD1 CD300A EPCAM OVOL3 UBA5 AWAT1 ASS1 FMNL1 MEIS1 CLOCK CGAS PPID PTMA TSPAN4 HLA-B SFTPC RPS7 ACBD6 ZNF140 TRMT6 CTHRC1 ARMC5 EGR4 DIXDC1 MMP16 ARID1A ISY1-RAB43 PDE7A CDK17 PTRHD1 STX10 MRPL14 ELF4 SURF6 GALNT9 PRR29 ITPKC RNF213 POLRMT PLA2G4F NEURL4 PLA2G4C PTGER1 TCEANC2 NFIX SLC26A11 KREMEN2 MAMLD1 DHRS13 CATSPERE NOTCH2NLR DOK7 SH2D5 SECISBP2L ZNF706 SF3B1 IVNS1ABP BCL11B NCAN SPATA21 SLC3A2 H2AC14 ALMS1 H4C11 ANG CSTF1 PLEKHH3 MARCKSL1 KDM1B WDR11 AGBL2 CLK4 NDRG1 TMEM14B H1-10 BTN3A2 CD80 SETDB1 DLD GAS6 PHLDA1 TIPE1 RPS19 ARL1 PLPP6 RNF217 OTUD4 RAB30 SRCIN1 ASGR1 TMEM158 NEUROD1 PANX1 MEIS2 BTBD19 DNAJC10 POC5 SRGAP3 CENPS SREBF1 RPS27A PAICS ATP5MC1 NR1D2 ZNF333 KLF6 LZTS3 DDX20 RBX1 CCDC25 LAMB3 RAB5IF MATCAP2 PDLIM2 SPOP ATP6V1A H2AC19 RWDD2B ZNF33A ZNF546 FAM204A CYSRT1 ATP6V1G2 RACK1 NPHP4 ELL2 VDR RUFY4 FPGS IL27RA GCDH NBN ITSN2 EDNRA GNB1 ZBED6 DXO SIRT1 HPCAL1 ECHDC1 H2AC20 FTCD EDEM3 LACC1 CNNM3 TTF2 SLC31A1 TBC1D12 ZFAND3 ACTN3 EGR2 DENND6B GGA1 ZBTB21 CXCR1 ADAM8 TRIB1 EZH1 CENPU FBXL6 BUD31 SH2B3 FKBP2 CAMK1G NFAT5 CGREF1 C1RL NAF1 PRKCE GGT6 MUC17 IMP4 CLIC3 SHC3 BTG3 PLGRKT C2CD2 TOB2 COL12A1 NR3C2 MAML1 PLEKHA1 GSTO2 SMURF2 GJB3 RIPK2 ANKLE2 NAA50 CELSR3 PLLP ARHGAP27 GXYLT2 TRARG1 GUCA2A INO80B SCARF1 NDUFA7 ASAP1 SLC31A2 SEC14L5 H2BC21 GREP1 PTPN11 DIABLO CS PTPRM ZPBP2 PGS1 MEFV CDCA7L UBQLN4 APOL3 MSX1 TENT5B LRRC1 ACSBG2 CAPZA1 GNG4 TFG PAWR LARP6 CKB DNAH3 CRB2 FHOD1 CYBRD1 ERAP1 PLCE1 TNFRSF10B SEMA3B SLC35E2B PDCD1LG2 GPATCH2L ACTR8 IRF5 PLK3 TMPRSS9 LRG1 TARBP1 USP28 SNX15 ERBB4 ADAM17 YAF2 SEC23B WDR45B SGO1 CRY2 ZNF641 TROAP AP1AR SLC66A2 MAP7D2 KCNS1 CHAF1A MOB3C CYP27B1 MCM7 ERGIC1 INHA TIFA FBXO46 GADD45A DOC2A ICAM1 FEN1 KLHL22 HIKESHI CFAP53 B4GALT2 UBN2 FCF1 CYC1 VMA22 NR4A3 PDAP1 COL7A1 RAC2 RLN3 VGLL4 CRAMP1 IRF2BP2 HNRNPR RCHY1 ZNF182 NPTN TUBB4B ABI1 DCP1A H4C4 CSH1 TMEM98 MTX1 TSTD1 IL4I1 TRAPPC5 CIB1 H3C14 TMEM63B ZNF658 PDLIM7 SLC35E1 FARSA NAB1 PRDX4 CFB TMEM165 PAXX SHMT2 ZNF362 C2CD4D TACSTD2 ABTB2 AMPD3 SLC26A8 ECT2 GABARAPL2 DYNLT4 EDNRB DNAAF19 TM7SF2 RAB13 H2AC6 MARCHF9 SLC46A3 PDCD5 SLC43A2 NIBAN1 FSTL3 MKI67 PRRC2C AKR1B15 MFHAS1 COXFA4L2 TRIM25 ZNF697 CEPT1 ATP2C2 UBB SH3RF3 TMEM14C BPHL TAP1 MXRA8 TBC1D10A BBLN CBLL1 EMP3 PLEKHG7 COX4I1 ZNFX1 H3C11 SLC4A8 H6PD VSX1 AKAP11 DDX31 SPAG9 PTGS2 G6PD RICTOR DZIP3 KCNC1 C1S RPL13A DIAPH2 PRR12 RP1L1 HYPK RIMS2 C3orf22 HAS1 NEK8 H2AC16 SLC1A3 RNF151 CXCL8 N4BP3 CHMP4B ZBTB26 METTL1 MCIDAS FKBP5 H2AJ ONECUT2 VANGL2 EMC9 FARS2 SMG9 MBOAT2 SCAF11 RPS6KA1 ATP5ME MYEOV FCHO1 H4C16 COMMD3 CEP135 DCAF8 MARK3 DMXL2 RFX2 ORAI1 DUT IL18R1 ARFGEF2 FAM110A ZNF84 TALDO1 TFDP1 RHOG DPAGT1 INAVA CYB561D2 FASTKD5 CANT1 CD300C NXT2 ANP32E MAPKAP1 KLHL36 SIAH1 RPL23 SLC2A6 RIGI LRFN5 STXBP5 CCDC102A ESCO2 H2BC5 MUL1 SENP1 TBC1D4 ASXL3 TGFBRAP1 ELFN2 TTC12 ATP10D LGALS3 AGAP2 WWC3 GTPBP4 STX4 TYK2 FKBP7 ITGA7 DHRS1 VPS51 ITGBL1 CHEK1 ATF5 DAXX ACBD5 TAGLN2 IL17C FDPS OVOL1 SLC9A5 GSDMD IL1A MICOS10 SHKBP1 ITGA5 PCSK2 STK39 KBTBD7 GGT1 MAD2L1BP ANXA5 HSPD1 SCGB3A1 BMP2 PCLAF TBK1 DOC2B ZNF106 ATRAID SEMA4C TLCD1 MRPS33 MAN2B1 LIME1 HARBI1 TMEFF1 BCR NDUFB7 TRNP1 USP45 BSDC1 CLEC2B CEACAM19 HSD17B8 GTPBP2 AMOTL2 ART4 RNF126 IFITM10 CCDC159 TRIP4 BHLHA9 LASP1 AMHR2 YME1L1 PIEZO1 TNFSF18 CXXC5 PTGER4 AMMECR1 UBXN1 ARK2C TMEM35B HNRNPC ITGB2 ACSL1 ESRRA CLN6 NOC3L HAPLN3 RSL1D1 SLC25A48 WDR4 MSANTD3 PXK TRIR MMEL1 DENND3 ANKRD13D KIF2C NIPA1 PMEPA1 RAD51B PARP10 FOXF1 SPSB1 DPEP2 SHC1 EIF4A2 TRIM55 ETV4 KLC1 ARRB1 SLC9A8 CTBP2 ZNF217 TAF8 EMC7 PRSS8 PPP5C SMIM29 GPR162 CENPO INTS3 OPA3 OLFM2 KCNAB2 HOXC10 MAP4K4 PRICKLE3 IRF7 BLOC1S1 CDKL5 NMB NBR1 NR2C2AP RNF208 ACKR1 SLC1A5 COG5 GLCE HNRNPF CP TOM1 RPS28 MTG1 COL5A1 DTX2 ZNF76 TAF1B MMP19 AIG1 ARID3B ZNF8 NDUFS7 METTL2B IFNGR2 SMIM14 CDK8 LMBR1 BRD4 SLC35G6 SAMD10 ZBTB14 ETV7 ARHGAP12 SERPINB8 CSTF2T ARSB TP53BP2 PEX26 PITPNB NOL4 ODAD1 SERPINH1 PRPF6 PNRC2 PLCG2 RCN1 GRN COL8A2 GALNT14 NFXL1 HMGB2 ANKS1B RCC2 RPL39L BAD FAM124A AP3S2 BCL7A F3 SIN3A RPL6 MRTFA NUP58 KISS1 RBL1 NAA38 HCST RUSC1 KLF9 C12orf57 IGFL1 HROB BCL6B ST3GAL3 ZBTB7B LZIC CACHD1 MAP3K20 H2AC18 MICOS10-NBL1 MSLN TRAF4 KLHL25 SEH1L NCOR2 IL40 RHOU OXTR TSPAN16 MEGF8 PRDM8 MIDN MASTL PXDN SLC16A6 ZNF710 PCDH1 MSC RNF207 FABP9 VPS18 GCFC2 CALY TRIB3 RDH8 BNIP3 DLG4 SACK1B GFM2 RBM17 SMARCA2 NOTCH2 GTF2IRD2B PHLPP2 CRADD MRPL54 PGBD4 RBMS2 RAB40C ARID2 IER2 PCNX3 RPL36AL SS18 CFAP251 PHF1 RNF24 NKX3-2 ENO3 PTPN12 MED13 STAT6 DDR1 MINPP1 SOCS2 MID1IP1 TFEB SMPD2 ZMIZ2 UBALD1 COMMD3-BMI1 MGAT2 PQBP1 PSME2 UPF2 METRNL VEGFC POU3F3 PHAX DDHD1 POPDC3 MAFF UBOX5 G0S2 COX20 PNISR DRAM1 UST RCC1 HERC3 KCNJ13 ARL14EP ARSG GABRA2 NFKBIL1 TMEM126A SLC37A4 BAZ1A SNRPE CREB3 PIGP PGAM5 CRB3 H1-1 SPEN STX11 DENND2A GPX1 NOVA2 TSHZ2 ZNF267 BID MYL5 ALCAM MT2A AP4B1 BRAF GEM SLC8B1 ERO1A NDRG4 HLA-DQB1 CD300H CAPG STAT1 SLC11A2 TNFRSF10A VEZF1 MMD SLC5A9 FSAF1 ZNF33B OR4F6 TLR2 CAMK1D NOTCH2NLA CRYM H3C10 KLRC2 IRF2BPL SIRT3 ANP32A AREL1 SELENOT LSR PTGR1 ARHGEF40 HSPA2 CXCL10 MTCL3 DOCK1 PACS1 KLHL21 P2RY11 KYNU NOP9 TBC1D22B TTLL12 TMEM47 H4C12 ZMYM3 PHLDB1 USP24 ZNF605 TMEM190 BMI1 MARCHF3 CLEC2D TFAP2A WDR75 WBP1 PRPF3 CAST JMJD6 SLC43A3 NUP153 ZSWIM4 MAGI1 BKGD ELF2 SLC44A1 ZXDB BIN3 POLR2A SOS2 FHIP1A WDR48 ZNF500 ZBBX FOXP1 SH2D4A AHR ATP23 FAM234A SLC52A1 ZFYVE26 ALX4 ABAT CLDN9 B3GNT5 ATP5IF1 HFE RAB3A PAX8 MXD3 FAAH2 CSF1 H2AC21 CKS1B BCL2L2 RDH5 PCDHGA4 PPP2R2A SCN4A THBS3 BRD2 IKBKB PLEKHA4 SEPSECS INHBC CSF3 LMNB2 DNAAF2 C16orf46 PALD1 HEPHL1 YES1 RABL3 CCIN SIPA1L1 SUN2 DRAP1 TGIF2 SIAH2 CDK12 SCN11A TGFBR1 SLC5A6 SERINC4 RAB38 SETD5 PABPC3 GRB7 H1-6 PDE8A IL1B GCA LRP2 EZR GPX4 ST3GAL4 FOSB COL27A1 USP3 DDIAS SLC35H1 ZNF34 MICAL2 PHF21A SACK1G CDK19 MED27 PAK3 ZNF24 YARS2 YJU2 SH3GL1 ERCC6L2 ZNF184 DBF4 LRRC9 SCNN1D GGA3 TPD52L1 RING1 ZCWPW1 DNAJB2 FAM180A CSRP2 FBXO15 EIF5A DDX39B CHD4 SDR16C5 CIMAP1C GGCT NOCT FTCDNL1 MLKL CSTF2 RAP2B MTFP1 NHS IL7R SLC13A3 VIM HIP1 CCDC152 MESP2 MTCL2 TJP2 CDCA4 PARK7 FOXG1 BEND6 CCDC191 NUP62 ROBO4 NEU1 KRABD5 EPHA2 LOC101059915 H4C1 CCDC9B BAIAP2L1 MIOS CYREN TRIM8 BORCS8 NFKB1 CD55 LMAN1 RPEL1 ATP9A NECTIN4 POLR1F CNOT1 LCN2 LRCH3 KLHDC7B HSPE1 IKZF3 DHFR MCM8 IFT140 TOP6BL RFXANK WNT1 GOT2 RTKN FMO4 KCNK9 NHLRC2 PTGR2 NPC1L1 RPS5 SYNGR2 DST IL17REL HSPBAP1 KDM4A GPR176 DMWD CABIN1 HMGA2 NID2 AMN1 CATSPERQ MED20 BMP1 GCLC CCNJL KDM6B KMT2C RGS2 RINT1 HS3ST1 RPRD2 LPP IL6 TM4SF1 ZNF695 ZNF157 TAPBPL KRT74 ANKRD29 RASA2 HES1 ZNF740
